Paper: PMC3565097
Gene lists read by software from the paper's tables and supplementary files (Rummagene). Names were converted to human gene symbols, whatever the organism studied; row order is not kept.

Column: v1.xml-Table_2-Gene_symbol
Genes (5): IL6, CX3CR1, FOSB, CCL20, MNDA
